Paper: PMC3821164
Source: Rummagene, which extracts columns of genes from supplementary tables. Genes are given as human symbols even where the study used another organism, and not in the table's order.

Column: v1.xml-Table_4-Gene
Genes (15): ALOX5, ALOX5AP, BDKRB1, BDKRB2, CYP19A1, CYP24A1, CYP26A1, CYP2A7, CYP2C19, CYP2D6, EPHX1, NCF1, NOS1AP, NOXO1, POR

Column: v1.xml-Table_5-Gene
Genes (12): CYP1A2, CYP20A1, CYP27A1, CYP27C1, CYP2A13, CYP2C9, CYP2R1, CYP2U1, CYP3A5, CYP4V2, EPHX2, EPHX4
